Paper: PMC2679759
Source: Rummagene, which extracts columns of genes from supplementary tables. Genes are given as human symbols even where the study used another organism, and not in the table's order.

Column: 1471-2164-10-164-S3.xls-book1-Primary_Sequence_Name
Caption: overlap. Schulz and coworkers recently combined different analyses of the retina/RPE/choroid transcriptome, and described 1**3**  Additional file 3Overlap between highly expressed RPE genes and genes found only in RPE studies  Click here for file
Genes (16): AEBP1, C1S, COL19A1, COL6A1, ERMN, FGFR2, HLA-DRB4, IGL, KCNG1, LGI1, LTK, MFRP, NCK2, PLA2G2A, SLC7A2, SOSTDC1

Column: 1471-2164-10-164-S4.xls-book1-Primary_Sequence_Name
Caption: described to be specifically expressed either in the retina or the RPE in individual studies,[1**4**]  Additional file 4Overlap between highly expressed RPE genes and retinaRPE genes in single studies  Click here for file
Genes (22): ABCA4, AIPL1, AOC2, ARR3, CDHR1, CLUL1, GNAT1, GNGT1, GUCA1A, OPN1LW, OPN1MW, OPTC, PDC, PDE6A, RBP3, RDH5, RGR, RLBP1, ROM1, RP1, RS1, SAG

Column: 1471-2164-10-164-S2.xls-book1-Primary_Sequence_Name
Caption: genes found in at least two studies.[14] Out of these 13,000, we currently assign 7,**2**  Additional file 2Overlap between highly expressed RPE genes and retina/RPE genes in at least two studies  Click here for file
Genes (1366): A2M, ABCA4, ABCA5, ABCC5, ABCD3, ABL1, ABLIM1, ABR, ACAA2, ACADVL, ACAP1, ACLY, ACP5, ACTA2, ACTB, ACTG1, ACTR10, ACTR1B, ADAMTS1, ADAR, ADD1, ADGRB3, ADIPOR2, ADM, ADRM1, AEBP1, AGAP1, AGAP3, AHCYL1, AHI1, AHSA1, AIF1, AIP, AIPL1, AK1, AKAP12, AKR1B1, ALDH2, ALDH9A1, ALDOA, ALDOC, AMD1, ANAPC11, ANK3, ANKLE2, ANP32B, ANXA1, ANXA11, ANXA2, ANXA5, AOC2, AP1B1, AP1G1, AP1M1, AP2M1, AP3D1, APLP2, APMAP, APOD, APP, AREL1, ARF1, ARF3, ARF4, ARFIP2, ARHGDIB, ARHGEF11, ARHGEF17, ARHGEF9, ARIH2, ARL1, ARL6IP4, ARNT, ARPC1B, ARPC2, ARPC3, ARR3, ASB13, ASPH, ATAT1, ATF2, ATF4, ATF6, ATF7, ATG13, ATOX1, ATP1B1, ATP2A1, ATP2B2, ATP2B4, ATP2C1, ATP5F1A, ATP5F1B, ATP5F1C, ATP5F1D, ATP5F1E, ATP5MC3, ATP5ME, ATP5MF, ATP5MG, ATP5MJ, ATP5PB, ATP5PD, ATP5PF, ATP5PO, ATP6AP1, ATP6AP2, ATP6V0B, ATP6V0C, ATP6V1A, ATP6V1E1, ATP6V1F, ATP6V1G1, AUP1, AVL9, B2M, B4GALT1, BAG1, BAG6, BASP1, BCAT1, BCKDHA, BEX3, BHLHE40, BICRA, BIN1, BLOC1S6, BMI1, BMP1, BMP4, BNIP3L, BRD2, BRD3, BRI3, BTG1, BTG2, BZW1, BZW2, C1D, C1QA, C1QB, C1QTNF5, C1R, C1S, C3, C6orf62, CA14, CA3, CABP5, CACNG4, CALD1, CALM1, CALM2, CALR, CAMK2B, CAMK2G, CAMLG, CANX, CAP1, CAPNS1, CAPZA1, CARM1, CAT, CBX3, CBX8, CCN1, CCN2, CCND2, CCNI, CCNL1, CCS, CCT2, CCT3, CCT5, CCT7, CCT8, CD14, CD163, CD164, CD47, CD59, CD63, CD74, CD79A, CD81, CD9, CDC34, CDC42EP1, CDH24, CDH3, CDK2AP1, CDK5RAP3, CDKN1B, CDKN1C, CDO1, CEBPD, CELF2, CEP170B, CERS2, CFAP97, CFL1, CHD1L, CHD2, CHN1, CHPF, CHRNA3, CIB1, CINP, CIRBP, CKAP4, CKB, CLASP2, CLCN4, CLIC4, CLK1, CLNS1A, CLSPN, CLSTN1, CLTA, CLTB, CLTC, CLU, CLUL1, CNGA1, CNIH1, CNN2, CNN3, CNNM4, COA3, COG1, COG5, COL12A1, COL19A1, COL3A1, COL6A1, COL9A2, COL9A3, COMT, COPA, COPG1, COPS6, COPZ1, CORO1A, COX17, COX4I1, COX5B, COX6A1, COX6C, COX7A2, COX7B, COX7C, COXFA4, CP, CPE, CPEB4, CPNE1, CPQ, CPSF1, CRABP1, CRAT, CRY2, CRYAB, CS, CSAD, CSF1R, CSMD2, CSNK1E, CSNK2B, CSPG5, CSRNP2, CSRP2, CST3, CSTB, CTBP1, CTBP2, CTBS, CTIF, CTNNA2, CTNNAL1, CTNNB1, CTSB, CTSC, CTSD, CTSF, CTSK, CUL2, CUL4B, CXCL14, CXCL16, CYB561, CYB5R1, CYP1B1, CYP27A1, CYP51A1, DAAM1, DAD1, DAP, DAZAP2, DBI, DBP, DCAF5, DCTN2, DDB1, DDC, DDT, DDX1, DDX17, DDX24, DDX3X, DDX5, DEF6, DEK, DENND2B, DGUOK, DHCR7, DHPS, DHX9, DIS3, DKK3, DLG4, DMD, DNAJA1, DNAJA4, DNAJB1, DNAJB6, DNAJC5, DOCK1, DPP7, DPYSL3, DRD4, DSCAML1, DSTN, DUSP1, DUSP5, DUSP6, DUT, DYRK1A, EBAG9, EBNA1BP2, ECH1, ECI1, EDF1, EDNRB, EEF1A1, EEF1B2, EEF1D, EEF1G, EEF2, EFCAB14, EFEMP1, EGR1, EIF3K, EIF4A1, EIF4A2, EIF4EBP2, EIF4G2, ELF2, ELOB, ELOVL4, ELOVL5, EMD, EMP1, ENG, ENO2, ENSA, EPB41L2, EPHB6, EPPK1, EPS15, EPS8, ERH, ERMN, ETFA, ETFB, EVL, EXTL3, EZR, F3, FABP4, FADS1, FADS2, FAIM, FAU, FBLN1, FBXO3, FBXO7, FCGRT, FGFR2, FGFR3, FHL1, FHL2, FKBP1A, FKBP3, FKBP5, FKBP8, FLOT2, FLRT2, FMN2, FMOD, FN1, FNTA, FOS, FOXC1, FOXQ1, FRG1, FRZB, FSTL1, FTH1, FTSJ3, FUS, FZD4, GABARAPL1, GABARAPL2, GALNS, GALNT11, GAS6, GBA2, GDI1, GDI2, GEM, GET1, GGT5, GJA1, GLO1, GLS, GLUD1, GLYR1, GNAQ, GNAS, GNAT1, GNB1, GNB3, GNG11, GNG13, GNG5, GNGT1, GNGT2, GNS, GOLGA3, GOLGA4, GOT1, GOT2, GP1BB, GPAA1, GPATCH2L, GPI, GPM6A, GPNMB, GPR108, GPRC5B, GPS1, GPX3, GPX4, GRB10, GRHPR, GRIK3, GRIK5, GRN, GSN, GSTM1, GSTO1, GSTP1, GTF2A2, GTF2F1, GTF2I, GTF3A, GUCA1A, GUCA1C, GUK1, GYS1, H2AC25, H2AZ1, H2BC21, H3-3A, H3-3B, HACL2, HADHB, HAX1, HBA1, HBB, HDAC5, HDAC6, HDGF, HDLBP, HEBP1, HECTD1, HERC1, HERPUD1, HES1, HEXB, HINT1, HINT2, HIPK1, HK1, HLA-A, HLA-B, HLA-C, HLA-DPA1, HLA-DQB1, HLA-DRA, HLA-DRB4, HLA-DRB5, HLA-E, HLCS, HMGA1, HMGB1, HMGB2, HMGCS2, HMGN1, HMGN2, HNRNPDL, HNRNPH2, HNRNPH3, HNRNPM, HOMER3, HPRT1, HSBP1, HSD17B2, HSPA1A, HSPA4, HSPA8, HSPBP1, HSPD1, HUS1, HYAL2, HYPK, IARS1, ID1, ID3, IDH1, IDH3A, IDUA, IFI27, IFI30, IFITM2, IFITM3, IFNGR2, IGF2, IGFBP3, IGFBP5, IGFBP6, IGFBP7, IGL, IGSF9, IKBKG, IL13RA1, IL6ST, ILF2, ILKAP, IMMT, IMPDH1, IMPG1, IQGAP1, IQGAP2, IRF2BPL, ITGA3, ITGA6, ITGA7, ITGAV, ITGB1, ITM2B, ITM2C, ITPK1, JAM3, JTB, JUNB, JUND, KARS1, KAT6A, KATNIP, KCMF1, KCNG1, KCNJ13, KCNMA1, KCNN1, KCNQ4, KCTD2, KHDC4, KHDRBS1, KIAA0232, KIAA1191, KIDINS220, KIF21A, KLF16, KLHDC2, KMO, KPNA4, KPNB1, KRT14, KRT18, KRT19, KRT8, LAMB1, LAMB2, LAMP1, LAMP2, LAMTOR5, LAPTM4A, LAPTM4B, LARS1, LASP1, LBH, LDHA, LDHB, LDLR, LEPR, LGALS1, LGALS3, LGALS8, LGI1, LHFPL6, LHX2, LIPG, LITAF, LMNA, LMO4, LPL, LRP1, LRP8, LRPAP1, LRPPRC, LSM3, LTBP2, LTBP4, LTK, LY6E, M6PR, MACF1, MACROH2A1, MAD1L1, MAGED1, MAGEF1, MAK, MAN1C1, MAOB, MAP1LC3B, MAP2, MAP2K1, MAP2K2, MAP4K1, MAPK3, MAPKAPK2, MAPRE1, MARCKS, MAT2A, MATR3, MBD4, MBNL1, MBTPS1, MCFD2, MCM3, MCUR1, MDH1, MDH2, MEF2D, METAP2, METTL3, MFAP4, MFGE8, MFN2, MFRP, MGAT1, MGP, MGST2, MGST3, MIF, MIMS2, MITF, MKNK2, MKRN1, MLEC, MLF2, MLLT10, MLLT6, MLPH, MMP9, MORF4L1, MORF4L2, MPC1, MPHOSPH6, MPP2, MPPE1, MRC2, MRPL20, MRPL33, MRPL51, MRPL53, MRPL9, MRPS18B, MRPS21, MRPS23, MRPS24, MRPS6, MRPS7, MSN, MT1A, MT1G, MT1X, MT2A, MTCH1, MTCL1, MTPN, MTSS1, MYH11, MYL3, MYL6, MYLK, MYO5A, MYO7A, MYOC, MYRF, NACA, NAGLU, NAP1L1, NAPB, NARS1, NBEA, NBL1, NCF1, NCK2, NCKAP1, NCKAP5L, NCOA1, NCOR2, NDFIP1, NDRG3, NDUFA10, NDUFA3, NDUFA5, NDUFA6, NDUFA7, NDUFA8, NDUFAB1, NDUFB1, NDUFB2, NDUFB3, NDUFB4, NDUFB5, NDUFB6, NDUFB8, NDUFB9, NDUFC1, NDUFC2, NDUFS2, NDUFS3, NDUFS4, NDUFS5, NDUFS6, NDUFS7, NDUFV2, NECTIN2, NEDD8, NELFCD, NELL2, NETO2, NEU1, NEUROD1, NFE2L1, NFIC, NFKBIA, NHERF1, NHSL3, NISCH, NME1, NME2, NMNAT3, NONO, NOP53, NOP58, NPC1, NPC2, NPEPPS, NPM1, NPTX1, NPTXR, NR4A1, NRDC, NREP, NRL, NSA2, NSF, NSFL1C, NT5C2, NT5E, NUCB2, NUCLEOLIN, NUMA1, NUP50, NXF1, OAZ1, OAZ2, OFD1, OGA, OGN, OLFM2, OPA3, OPCML, OPN1LW, OPN1MW, OPTC, OSBPL1A, OSBPL3, OSBPL7, OSBPL8, OSBPL9, P3H3, P4HTM, PABPC1, PABPC4, PACS1, PACSIN1, PAFAH1B1, PAIP1, PALS1, PARM1, PAX8, PCBP1, PCBP2, PCBP4, PCDH18, PCDHGC3, PCIF1, PCM1, PCNA, PCOLCE, PCP4, PCSK1N, PCSK7, PDC, PDE6A, PDE6B, PDE6G, PDE6H, PDGFRA, PDHA1, PEA15, PELP1, PER1, PFAS, PFDN5, PFKFB3, PFKL, PFKP, PFN2, PGAM1, PGK1, PGRMC1, PHC2, PHF1, PHF12, PHIP, PICALM, PIK3C2A, PJA2, PKM, PLA1A, PLA2G2A, PLA2G4C, PLA2G5, PLCD1, PLCD3, PLCD4, PLEKHA2, PLEKHB1, PLEKHB2, PLPPR2, PLS1, PLTP, PLXNB2, PMEL, PMP22, PMS1, PNMA1, PNRC2, PODXL, POLR2A, POLR2F, POLR2G, POLR2L, POMT2, PON2, PPA2, PPDPF, PPEF2, PPIA, PPIL4, PPP1CB, PPP1CC, PPP1R12B, PPP1R2, PPP2R1A, PPP2R5A, PPP4R2, PPT1, PRCP, PRDX1, PRDX3, PRDX5, PRNP, PROM1, PRPSAP1, PRRC2A, PSAP, PSMA2, PSMA3, PSMA4, PSMA5, PSMB1, PSMB4, PSMB7, PSMC1, PSMD1, PSMD13, PSMD3, PSMD4, PSME1, PTEN, PTGDS, PTMA, PTMS, PTP4A1, PTP4A2, PTPA, PTPRM, PTTG1IP, PUM1, PUM2, PURB, PVALB, PXN, QKI, RAB10, RAB13, RAB36, RAB3IP, RAB5A, RAB5C, RAB6A, RABEP1, RABGGTB, RAC1, RACK1, RAD21, RAD23A, RANGRF, RAP1B, RAPSN, RARRES2, RASSF2, RBBP4, RBBP7, RBM3, RBM5, RBMX, RBP1, RBP3, RBP4, RBX1, RCBTB1, RDH11, RDH5, RELA, RGR, RGS1, RGS16, RGS2, RGS5, RHEB, RLBP1, RNASE1, RNF11, RNF126, RNF13, RNF130, RNF20, RNF38, RNF7, RNPS1, ROM1, ROMO1, RP1, RPL10A, RPL11, RPL12, RPL13, RPL13A, RPL15, RPL18, RPL18A, RPL19, RPL21, RPL23, RPL23A, RPL24, RPL26, RPL27, RPL27A, RPL28, RPL29, RPL3, RPL30, RPL31, RPL32, RPL35, RPL35A, RPL36, RPL36A, RPL36AL, RPL37, RPL37A, RPL38, RPL39, RPL4, RPL41, RPL5, RPL6, RPL7, RPL7A, RPL8, RPLP0, RPLP1, RPLP2, RPN1, RPN2, RPP30, RPS10, RPS11, RPS12, RPS13, RPS14, RPS15A, RPS16, RPS17, RPS18, RPS19, RPS2, RPS20, RPS21, RPS23, RPS24, RPS25, RPS26, RPS27, RPS27A, RPS27L, RPS28, RPS29, RPS3, RPS3A, RPS4X, RPS5, RPS6, RPS7, RPS8, RPS9, RRH, RRP8, RS1, RSL24D1, RTBDN, RTN3, RTN4, RTRAF, RUFY1, RXRG, RYBP, S100A10, S100A11, S100A6, S100A8, SACM1L, SAG, SALL2, SARM1, SARS2, SASH1, SATB1, SC5D, SCAP, SCARB2, SCD, SCML1, SCN1A, SCNM1, SCOC, SCYL1, SDC4, SDCBP, SDHA, SDHC, SEC14L1, SEC24C, SEC61B, SEC61G, SEC62, SELENBP1, SELENON, SELENOP, SELENOT, SELENOW, SEMA4C, SEMA6B, SERF2, SERP1, SERPINA3, SERPINB5, SERPINF1, SERPING1, SERPINI1, SET, SF1, SF3A2, SF3B1, SF3B2, SF3B5, SFRP1, SFRP4, SFRP5, SGK1, SH2D2A, SH3BGRL, SH3BP5, SH3KBP1, SH3YL1, SHANK2, SHANK3, SIAH1, SIGMAR1, SIX1, SIX3, SKP1, SLC12A2, SLC12A5, SLC12A7, SLC16A1, SLC16A3, SLC16A4, SLC16A8, SLC17A7, SLC1A2, SLC20A1, SLC24A1, SLC25A4, SLC25A5, SLC25A6, SLC30A9, SLC35E2B, SLC38A3, SLC4A2, SLC5A1, SLC5A6, SLC6A8, SLC7A2, SLC7A5, SLC7A8, SMARCC2, SMS, SMYD5, SNAP25, SNAP91, SNCG, SNRNP70, SNRPD2, SNRPD3, SNRPE, SNRPG, SNRPN, SNTA1, SNU13, SNX3, SOD1, SOD3, SON, SORT1, SOS1, SOSTDC1, SOX10, SOX30, SOX8, SOX9, SP100, SPARC, SPG7, SPOP, SPP1, SPRY2, SPTAN1, SQSTM1, SREBF1, SRP14, SRP54, SRP9, SRPRA, SRRM2, SRSF11, SRSF2, SRSF7, SS18, SSB, SSBP1, SSBP3, SSR1, SSR2, SSR4, SSRP1, ST13, STARD4, STARD7, STIP1, STMN3, STRADB, STXBP1, SUCLA2, SULF1, SUN2, SUPT5H, SV2B, SYN1, SYNM, SYT11, SYT5, TACC1, TAF1, TAF10, TAGLN, TALDO1, TARBP1, TARDBP, TAX1BP1, TBC1D1, TBCA, TCAP, TCEA1, TEAD2, TECPR2, TERF2IP, TF, TFG, TFPI2, TGFBI, TGOLN2, TIMM8B, TIMP1, TIMP2, TIMP3, TKT, TLE5, TLNRD1, TM9SF1, TM9SF2, TMBIM6, TMEM14B, TMEM229B, TMEM230, TMEM237, TMEM245, TMEM9, TMLHE, TMSB10, TMSB4X, TNFRSF14, TNFRSF1A, TNFRSF1B, TNKS2, TNNI1, TOM1L2, TOMM7, TOMM70, TOP1, TP53, TP53BP2, TPI1, TPM1, TPT1, TRA2A, TRAM1, TRAPPC3, TRIM28, TRIM33, TRIM39, TRIP6, TRMT112, TSG101, TTC3, TTC8, TTR, TUBG2, TUFM, TXN, TXNIP, TXNRD1, TXNRD3, TYR, TYROBP, TYRP1, U2AF1, UBA1, UBAP1, UBB, UBC, UBE2A, UBE2E3, UBE2G2, UBL3, UBL5, UBQLN1, UBQLN2, UBXN4, UCHL1, ULK1, UNC119, UPF3A, UQCC2, UQCR11, UQCRB, UQCRC1, UQCRC2, UQCRFS1, UQCRH, USP10, USP11, USP22, USP30, USP33, UTRN, VAMP3, VANGL1, VAX2, VCAM1, VCL, VDAC1, VDAC3, VIM, VPS28, VPS35, VWA8, VWF, WAC, WASL, WBP2, WDR1, WDR13, WFDC1, WFDC2, WIF1, WNT5B, XPO1, YBX3, YWHAB, YWHAE, YWHAH, YWHAQ, YWHAZ, ZDHHC6, ZFP36, ZFP36L1, ZFP36L2, ZFR, ZFYVE19, ZMYND19, ZNF106, ZNF133, ZNF337, ZNF358, ZNF84, ZYX

Column: 1471-2164-10-164.nxml--gene_symbol
Caption: in expression of 93 genes known to be involved in diseases of the peripheral retina[2**6**]  Expression levels and interindividual differences of currently known peripheral disease genes with RPE expression[26]high interindividual variation (CV > 90th percentile)COL9A1RBP4COL2A1GNAT1RDH5RLBP1intermediate interindividual variation (CV 10th – 90th percentile)PRCDGUCY2DNPHP3IMPDH1LRATLRP5RD3RGRTULP1AHI1SEMA4ATEAD1PANK2PEX7OATCDH3BBS10PRPF8TIMM8AFZD4OPA3COL11A1PGK1CYP4V2JAG1MYO7ABBS2PAX2BBS1NYXABCC6MERTKARL6MFRPPXMP3ALMS1MKKSNDPPHYHWFS1low interindividual variation (CV < 10th percentile)PRPF31PEX1PRPF3TRIM32CLN3
Genes (51): ABCC6, AHI1, ALMS1, ARL6, BBS1, BBS10, BBS2, CDH3, CLN3, COL11A1, COL2A1, COL9A1, CYP4V2, FZD4, GNAT1, GUCY2D, IMPDH1, JAG1, LRAT, LRP5, MERTK, MFRP, MKKS, MYO7A, NDP, NPHP3, NYX, OAT, OPA3, PANK2, PAX2, PEX1, PEX2, PEX7, PGK1, PHYH, PRCD, PRPF3, PRPF31, PRPF8, RBP4, RD3, RDH5, RGR, RLBP1, SEMA4A, TEAD1, TIMM8A, TRIM32, TULP1, WFS1
